Gene lists read by software from the paper's tables and supplementary files (Rummagene). Names were converted to human gene symbols, whatever the organism studied; row order is not kept.

Genes (22): CLEC3B CYP8B1 HRG PGD CD44 APOA2 IGLL1 APOB F12 CPN1 C4BPB PGLYRP2 FCGBP GRIN2A AQR PLEK LCAT IGF1 CRISP3 C8G ALB APOD
Column: mmc1.pdf-5-Protein; mmc6.pdf-34-Protein

Genes (21): TF PRG4 ARHGDIB LGALS3BP SBSN INHBC PGLYRP2 SAA2 CST3 ITIH3 APOA2 AMBP CLEC3B GLIPR2 C6orf132 ATP8B3 PUM2 SH3BGRL3 PZP ANTXR2 B2M
Column: mmc1.pdf-6-PCOLCE; mmc6.pdf-35-PCOLCE

Paper: PMC13710373
